Gene lists read by software from the paper's tables and supplementary files (Rummagene). Names were converted to human gene symbols, whatever the organism studied; row order is not kept.

Genes (6): PEBP1, MYL3, PHB1, GAPDH, MYL2, HSPD1
Column: 1479-5876-11-130.nxml--Gene_of_interest
Caption: instructions (Takara Taq kit, Takara Bio. Inc., Japan). The primers for RTPCR analysis (Table **1**)  List of primer sequences for gene of interestMYL2Reverse primerMYL3PEBP1PHBHSP60Atp5bDesminGAPDH

Paper: PMC3667141
